Paper: PMC7223178
Gene lists read by software from the paper's tables and supplementary files (Rummagene). Names were converted to human gene symbols, whatever the organism studied; row order is not kept.

Column: 18_2020_Article_3453.nxml--TLRs
Caption: a significant difference in the strength of the data that supports its association. Table **2**  Summary of pro atherosclerotic mechanisms in chronic infections and TLRs involvedTLR2TLR4TLR5TLR9TLR3TLR7TLR8
Genes (9): TLR6, TLR7, TLR9, TLR3, TLR5, TLR4, TLR10, TLR2, TLR1

Column: 18_2020_Article_3453.nxml--TLRs_involved
Genes (7): TLR9, TLR8, TLR5, TLR4, TLR3, TLR7, TLR2
